Paper: PMC10058788
Source: Rummagene, which extracts columns of genes from supplementary tables. Genes are given as human symbols even where the study used another organism, and not in the table's order.

Column: ijms-24-05817.nxml--Genes
Genes (5): IL6R MITF NDUFV3 TSC1 VAV3
